Gene lists read by software from the paper's tables and supplementary files (Rummagene). Names were converted to human gene symbols, whatever the organism studied; row order is not kept.

Genes (140): ACSL1, ADAMTS16, AGTPBP1, AKT3, ANK2, ANKRD36B, APLP2, ARFRP1, ASTN1, ATP12A, AURKA, BCAS2, BRD3, BTRC, C1S, CACNA1A, CARMIL3, CARS2, CBL, CCND3, CD5L, CDH26, CDK4, CDS1, CHD6, CNGB3, CNTNAP3B, COL25A1, COL6A6, COP1, CRKL, CSN3, CTSF, DDB1, DHDDS, DMXL2, DOCK11, DRC11, DYSF, EFCAB7, EIF3I, ENTPD6, ERBB2, EXOC4, F8, FAM86B1, FCGR2B, FLCN, FMN2, FOXL2, FUBP1, GALNT14, GLB1L3, GOLGA4, GPS2, HAP1, HLA-DRB5, HRAS, IFT172, IL1RAPL1, ITM2A, KCNH6, KIF1B, KLHL1, KRT9, LCTL, LMBR1L, LTBP1, MAP2K2, MAPRE3, MDGA2, MET, MITF, MPL, MROH2B, MSH6, MUC5B, MYH15, MYLK2, NBPF1, NELL1, NLRP4, NOTCH3, NTRK1, NXF1, OR4A15, OVCH1, PCYT1A, PDIA5, PHF20L1, PIP4K2C, PLCB4, PMS2, POM121L12, PPP1R17, PRKAG3, PRKN, PSG2, PSTPIP1, PTGES3L-AARSD1, PYHIN1, RALBP1, RBMX, RNF43, RPS6KB1, RUBCN, RYR2, SCN3A, SELP, SF3B1, SH2D3A, SIM1, SLC26A3, SLC38A12, SLC43A1, SOD2, SPRED1, ST18, STK11, SYCP2L, TARBP1, TBX15, TEK, TGM5, TIMM44, TMPRSS2, TNR, TPMT, TRIP11, TSKS, TUBGCP4, UBE2Q1, UNC13A, USP48, VPS13A, WDR62, XBP1, ZC3H13, ZNF350, ZNF687
Column: 12885_2021_8108_MOESM1_ESM.docx-0-ABCB1
Caption: group, fresh tumor tissues were sequenced by targeted NGS of the 1000 gene panel (**Supplementary Table S1**)  Additional file 1

Genes (141): ACSM5, ADAMTS19, AHCTF1, ALDH1A3, ANKRD13D, ANO2, APMAP, ARHGAP35, ASXL2, ATP2C1, AURKB, BCL2, BRD4, CACNA1D, CBR3, CCNE1, CD9, CDK11A, CDK6, CEACAM20, CFAP251, CHEK1, CNKSR2, CNTNAP5, COL4A5, COL9A1, CRTAM, CSNK1E, CYP2A13, DDR1, DHX9, DNAH10, DOCK3, DZANK1, EIF4ENIF1, EMSY, EPB41L2, ERBB3, EXOC5, F9, FAM177B, FAN1, FCGR3A, FLNC, FMNL3, FRG2B, FUNDC1, GATA3, GLYR1, GOLM2, GPAT2, GRIA3, HACD3, HAUS5, HECTD4, HMCN1, HSPA12B, IGF1R, IL27RA, IRS2, ITPKB, KCNQ2, KIAA0319, KIF26B, KLHL14, KRTAP5-5, LETM1, LPCAT4, LRRC2, LUC7L2, MAP2K4, MAST1, MDM2, METTL14, MICU3, MLH1, MRPL1, MSI1, MUS81, MYH2, MYO3A, NBPF10, NF1, NMI, NOL4L, NOTCH4, NTRK3, OR4C6, P4HB, PARP4, PDCD6, PDILT, PHYH, PIP5K1C, PLCZ1, POLDIP2, POTEG, PPP4R4, PRKCD, PSG5, PTBP3, QRICH2, RAPGEF2, RCC1, RFX3, ROCK1, RPTOR, RYR3, SCN7A, SEMA6A, SF3B6, SH3BGR, SIM2, SLC2A2, SLC45A1, SLIT1, SPAG16, SPTA1, ST6GALNAC1, STK11IP, SYK, TBC1D1, TBX22, TERT, THBS2, TIMP3, TMEM120B, TMTC4, TNS3, TPTE, TRMT112, TSPAN12, TUBGCP5, UBE4B, UNC13D, VAV1, VPS33B, XPC, ZC3H7B, ZNF385A, ZNF705B
Column: 12885_2021_8108_MOESM1_ESM.docx-0-ABL2
Caption: group, fresh tumor tissues were sequenced by targeted NGS of the 1000 gene panel (**Supplementary Table S1**)  Additional file 1

Genes (137): ACSS3, ADAMTS20, ADGRL3, AK5, ALDH2, AP1B1, APPL2, ARHGAP40, ARHGAP45, ATAD2B, ATP6V0A2, AXL, BMPR1B, BRF1, CACNA1E, CASP8, CCT3, CDK12, CDK8, CECR2, CHEK2, CNOT3, COASY, COL4A6, COPA, CRTAP, CSPP1, CYP3A4, DDR2, DIAPH1, DNAH5, DOT1L, ECHDC1, EFNA5, EIF4H, EPB41L4B, ERBB4, EXOC6, FAH, FANCC, FDCSP, FLOT2, FNDC4, FRMD4A, GAB2, GFRAL, GMDS, GPATCH2, GRIK2, HAUS6, HECW1, HSPD1, IGSF9, IL7R, ITFG2, ITPR1, KASH5, KDM4A, KIFAP3, KLK1, KTN1, LGALS13, LRRC7, LUZP4, MAP3K1, MBIP, MDM4, METTL5, MLH3, MRPL24, MTA2, MYB, MYH4, MYOD1, NCF2, NF2, NOP2, NRAS, NUDCD2, OBP2A, OR5L2, PABPC4, PCK2, PDE1C, PDK1, PI4KB, PIWIL1, PLEC, POLE, PPA1, PQBP1, PRKDC, PSIP1, PTCD3, PTPN11, RAB1B, RARA, REC8, RHEB, ROS1, RPUSD4, SAFB2, SCN9A, SF3B3, SH3PXD2A, SLC13A3, SLC30A5, SLC4A10, SMARCA4, SPATA13, SRC, STAG2, STK31, SYNE1, TBC1D21, TBX3, TESC, THEM5, TIGAR, TJP3, TMEM131L, TMEM132D, TMX3, TOP1, TRIM33, TRPC5, TSR2, TYK2, UCHL3, UNC5D, VEGFA, VSIG4, WDR72, XPO4, ZDHHC11, ZNF414, ZNF705G
Column: 12885_2021_8108_MOESM1_ESM.docx-0-ABCF2
Caption: group, fresh tumor tissues were sequenced by targeted NGS of the 1000 gene panel (**Supplementary Table S1**)  Additional file 1

Genes (142): ACTL6B, ADAMTS5, ADGRG5, AKR1B10, ALG5, ANKRD27, AP1G2, AQP12A, ARHGEF1, ATIC, ATP8B2, BAP1, BRAF, BRWD3, C19orf38, CADM2, CASP8AP2, CATIP, CCDC159, CCT6B, CDA, CDK13, CDKN1A, CELA2B, CISD3, CNOT4, COL14A1, COL5A1, COPG1, CRYBG3, CTCF, CYP4A11, DDX3X, DKC1, DNAH9, DPP10, EDN1, EGFR, ELAVL3, ELP1, EPHA2, ERCC1, EXOC7, FAM114A2, FAM3A, FASTK, FGFR1, FLT1, FNIP2, FRMPD2, GAB3, GIGYF1, GNA11, GSTP1, HCN1, HECW2, HNF4A, HYDIN, IMPG1, ITGA8, JAK1, KDM6A, KIAA1191, KIFC1, KMT2A, KMT2B, L3MBTL1, LILRB3, LRBA, LRRC72, MAEL, MAP4K1, MBTPS2, MDN1, MGAM, MRPS18B, MTHFR, MYBPC2, MYH8, NACAD, NCKAP1, NFE2L2, NOS1, NRXN1, NUP205, OBP2B, OR6F1, PACS2, PCLO, PDE2A, PDRG1, PIK3CA, PKD1L2, PLK2, POLR2J, PPDPF, PREB, PRKX, PSMB1, PTCH1, PTPN13, RAB3GAP2, RARB, REG1B, RHOA, RPL22, RREB1, SAG, SDK2, SERPINA7, SGCZ, SHISA4, SLC17A6, SLC35B2, SLC4A4, SMARCB1, SPART, SRRT, STAT1, STX3, SYNE2, TBC1D3, TCF20, TEX35, THOC1, TLE1, TMEM145, TNFAIP6, TP53, TRIM51, TRUB1, TTF2, TYRP1, UCK2, USP12, VEZF1, WAS, WDTC1, XPO5, ZFC3H1, ZNF512B, ZNF711
Column: 12885_2021_8108_MOESM1_ESM.docx-0-ACE
Caption: group, fresh tumor tissues were sequenced by targeted NGS of the 1000 gene panel (**Supplementary Table S1**)  Additional file 1

Genes (141): ADAM23, ADAMTSL1, ADGRA3, AKR1C1, ALK, ANKRD28, AP3B1, AR, ARHGEF7, ATM, ATR, BAX, BRCA1, BSG, CAMKK1, CASQ2, CCDC17, CD1E, CDH1, CDK14, CDKN1B, CEMIP, CGN, CLCN7, CNTN1, COL16A1, COL5A2, CPA1, CSF1R, CTIF, CYRIA, CYTH4, DEPDC4, DLST, DNAJC11, EEF1A1, EIF2B5, ELL3, EPHA3, ERG, EXTL3, FAM131B, FAT1, FGFR2, FIRRM, FLT3, FOLH1, FRMPD4, GABRD, GINS4, GNAQ, GUCY2C, HDAC1, HGF, HOMER2, IBSP, IKBKE, INHBA, ITGA9, JAK2, KDR, KIR2DL3, KMT2C, LARP1, LILRB4, LRP1B, LRRD1, LSMEM1, MAGI1, MAPK1, MCF2L2, MED12, MICALL1, MLPH, MS4A1, MTOR, MYC, MYH9, NARF, NCOR1, NIPBL, NOS2, NRXN2, NUP210, OCA2, OSBPL10, PAEP, PCNT, PDE4DIP, PEX6, PIK3CB, PKHD1, PLOD3, POLR3B, PPEF1, PREX2, PRRX1, PSMB5, PTCH2, PTPRA, RAB6A, RASEF, RELN, RICTOR, RPL36A, RRM1, SAGE1, SEC14L4, SETD1B, SGIP1, SI, SLC17A8, SLC35B4, SLC5A1, SMO, SPINT1, SSBP3, STAT3, SULT1A4, SYNJ2, TBC1D5, TCF4, TFDP1, THSD7A, TLL1, TMEM247, TNFSF4, TP53BP1, TRIM58, TSC1, TTLL3, U2AF1, UGT1A1, USP34, VHL, WASL, WLS, XRCC1, ZFR, ZNF541, ZNF804B
Column: 12885_2021_8108_MOESM1_ESM.docx-0-ACER2
Caption: group, fresh tumor tissues were sequenced by targeted NGS of the 1000 gene panel (**Supplementary Table S1**)  Additional file 1

Genes (140): ADAM33, ADD2, ADGRD1, AGO2, AKT1, ALX4, ANKRD30A, APAF1, ARAF, ATP10B, ATXN2, BBS9, BMAL1, BRCA2, BTK, C1orf35, C8orf34, CAPRIN1, CATSPER2, CCND1, CD274, CDH18, CDK18, CDKN2A, CHD3, CLEC16A, CNTN4, COL19A1, COL26A1, COL5A3, CPSF3, CRACDL, CSMD1, CTNNA2, CYRIB, DCLK2, DGKK, DMD, DNAJC9, DRGX, EFCAB5, EPHA5, ESR1, EYA4, FAM135B, FBXW7, FGFR3, FLT3LG, FOXA1, FSD2, GAD2, GIPR, GNAS, H3C2, HDAC4, HPS3, IDH1, IL11RA, INPP4B, ITIH1, JAK3, KEAP1, KIR3DL3, KRAS, LARGE2, LCN10, LIPN, LRP2, LRRFIP2, MAN2A1, MAPK3, MCL1, MED23, MID1, MORC1, MSH2, MTR, MYCBP2, MYL5, NAT10, NCOR2, NLGN3, NOTCH1, NT5C3B, NUTM1, OTOA, PAGE1, PCNX2, PDGFRA, PGAP1, PIK3R1, PKLR, PLXNA1, POLR3GL, PPFIBP2, PRKAA1, PRSS1, PSMC4, PTEN, PTPRD, RAC2, RB1, RERE, RNF215, RPS5, RUNDC3A, SAMD8, SEC24B, SETD2, SGK1, SIDT2, SLC25A1, SLC38A4, SLC6A5, SMTN, SPPL2A, SSH2, STAT4, SUPT5H, TAF1B, TBL1X, TGDS, THSD7B, TMC2, TMEM80, TNN, TPCN1, TRIML1, TSC2, TTN, U2AF2, ULK3, USP39, VILL, WDR44, WSCD2, ZAP70, ZMYM4, ZNF563, ZSWIM8
Column: 12885_2021_8108_MOESM1_ESM.docx-0-ACOT11
Caption: group, fresh tumor tissues were sequenced by targeted NGS of the 1000 gene panel (**Supplementary Table S1**)  Additional file 1

Genes (140): ADAMTS12, ADGRD2, AGMAT, AKT2, AMOT, ANKRD30B, APC, ARFGAP1, ASH2L, ATP10D, ATXN7L2, BCAS1, BRD2, BRINP3, BTNL3, C1QA, C9orf43, CARS1, CBFB, CCND2, CD300LF, CDH24, CDK19, CDKN2B, CFAP44, CHD4, CLINT1, CNTN5, COL1A1, COL6A5, CPSF6, CSMD3, CTNNB1, DCST1, DHCR24, DMXL1, DNMT3A, DUOX1, EFCAB6, EIF3E, ENPP2, EPHB1, ETV6, EZH2, FAM13C, FCGR2A, FGFR4, FLT4, FOXJ2, FSHR, GALNT13, GKN2, GNPTAB, HAAO, HDAC6, HLA-DRB1, HPS4, IDH2, IL13RA2, INPP5J, ITLN2, KCNAB2, KIF13A, KIT, KRT2, LCT, LMAN1L, LRP4, LRSAM1, MAP2K1, MAPKAPK3, MCOLN2, MEFV, MIER2, MORN1, MSH3, MTRR, MYD88, MYL6, NAV3, NEK5, NLRC3, NOTCH2, NTM, NWD1, OBI1, OR2T4, OTOGL, PALB2, PCSK5, PDGFRB, PHACTR3, PIK3R2, PLAC8, PMS1, POLRMT, PPIL2, PRKACA, PRUNE1, PSMC6, PTGS2, PTPRM, RAF1, RBM6, RET, RPS6KA1, RUNX1, SCN10A, SEH1L, SF1, SGPL1, SIK3, SLC25A30, SLC38A5, SLC8A1, SNTG1, SPPL3, STAT6, SUPT6H, TAF6, TBP, TCP11, TGM2, TIMD4, TMED8, TMEM87A, TMEM94, TNNT1, TPH2, TRIO, TSGA10, TSLIG1, TUBA3C, UBASH3A, UMPS, USP45, VIT, WWP2, ZNF143, ZNF614
Column: 12885_2021_8108_MOESM1_ESM.docx-0-ACPP
Caption: group, fresh tumor tissues were sequenced by targeted NGS of the 1000 gene panel (**Supplementary Table S1**)  Additional file 1

Paper: PMC8034139
